Source: Rummagene, which extracts columns of genes from supplementary tables. Genes are given as human symbols even where the study used another organism, and not in the table's order.

Genes (6): CENPX, ACKR2, DIO2, MAB21L3, DIO3, UBA7
Column: 41598_2023_Article_49183.nxml--GGT_quartile
Caption: In the sensitivity analysis (Table **3**)  Incidence of systemic sclerosis according to deciles of GGT at baselineMaleD1D2D3D4D5D6D7D8D9D10

Paper: PMC10711000
